Gene lists read by software from the paper's tables and supplementary files (Rummagene). Names were converted to human gene symbols, whatever the organism studied; row order is not kept.

Genes (22): ARGLU1, CDK11A, CLASRP, CLK1, CLK2, CLK3, DDX39B, HNRNPH1, LUC7L, LUC7L3, PRPF3, PRPF39, RBM39, RBM5, RNPC3, SEC31B, SNRNP70, TCERG1, THOC1, TIA1, U2AF1L4, YJU2B
Column: Table_4.xls-S3-Table_S4_Results_of_correlation_between_AS_events_and_SFs
Caption: Click here for additional data file

Genes (397): ACIN1, AGGF1, ALYREF, AQR, ARGLU1, BAG2, BCAS1, BCAS2, BUB3, BUD13, BUD31, C1QBP, C9orf78, CACTIN, CCAR1, CCAR2, CCDC12, CCNQ, CD2BP2, CDC40, CDC5L, CDK10, CDK11A, CDK12, CELF1, CELF2, CELF3, CELF4, CELF5, CELF6, CFAP20, CHERP, CIRBP, CLASRP, CLK1, CLK2, CLK3, CLK4, CLNS1A, CPSF6, CRNKL1, CSN3, CTNNBL1, CWC15, CWC22, CWC25, CWC27, DDX1, DDX17, DDX18, DDX19A, DDX19B, DDX20, DDX21, DDX23, DDX27, DDX39A, DDX39B, DDX3X, DDX3Y, DDX41, DDX42, DDX46, DDX5, DDX50, DDX6, DHX15, DHX16, DHX30, DHX34, DHX35, DHX36, DHX38, DHX40, DHX57, DHX8, DHX9, DNAJC6, DNAJC8, EEF1A1, EFTUD2, EIF2S2, EIF3A, EIF4A3, ELAVL1, ELAVL2, ELAVL3, ELAVL4, ESS2, FAM32A, FAM50A, FAM50B, FMR1, FRA10AC1, FRG1, FUBP1, FUBP3, FUS, GEMIN2, GEMIN5, GPATCH1, GPATCH11, GPATCH3, GPATCH8, GPKOW, GRSF1, HNRNPA0, HNRNPA1, HNRNPA2B1, HNRNPA3, HNRNPAB, HNRNPC, HNRNPCL1, HNRNPD, HNRNPDL, HNRNPF, HNRNPH1, HNRNPH2, HNRNPH3, HNRNPK, HNRNPL, HNRNPLL, HNRNPM, HNRNPR, HNRNPU, HNRNPUL1, HNRNPUL2, HSPA1A, HSPA1B, HSPA5, HSPA8, HSPB1, HTATSF1, IGF2BP3, IK, ILF2, ILF3, INTS1, INTS3, INTS4, INTS5, INTS6, INTS6L, INTS7, ISY1, JUP, KHDRBS1, KHDRBS3, KHSRP, KIN, LENG1, LSM1, LSM10, LSM2, LSM3, LSM4, LSM5, LSM6, LSM7, LSM8, LUC7L, LUC7L2, LUC7L3, MAGOH, MATR3, MBNL1, MBNL2, MBNL3, MFAP1, MFSD11, MOV10, MSI1, MSI2, MTREX, MYEF2, NAA38, NCBP1, NCBP2, NCBP3, NELFE, NKAP, NONO, NOSIP, NOVA1, NOVA2, NRIP2, NSRP1, NUDT21, NUMA1, PABPC1, PAXBP1, PCBP1, PCBP2, PCBP3, PCBP4, PDCD7, PHF5A, PLRG1, PNN, PPIE, PPIG, PPIH, PPIL1, PPIL2, PPIL3, PPIL4, PPM1G, PPP1CA, PPP1R8, PPWD1, PQBP1, PRCC, PRMT5, PRP4K, PRPF18, PRPF19, PRPF3, PRPF31, PRPF38A, PRPF38B, PRPF39, PRPF4, PRPF40A, PRPF40B, PRPF6, PRPF8, PSEN1, PSIP1, PTBP1, PTBP2, PTBP3, PUF60, QKI, RACK1, RALY, RALYL, RAVER1, RAVER2, RBBP6, RBFOX2, RBM10, RBM14, RBM15, RBM15B, RBM17, RBM22, RBM23, RBM25, RBM26, RBM27, RBM3, RBM39, RBM4, RBM42, RBM45, RBM47, RBM4B, RBM5, RBM7, RBM8A, RBMS1, RBMX, RBMX2, RBMXL1, RBMXL2, RNF113A, RNF20, RNF213, RNF34, RNF40, RNPC3, RNPS1, SAP18, SAP30BP, SART1, SDE2, SEC31B, SF1, SF3A1, SF3A2, SF3A3, SF3B1, SF3B2, SF3B3, SF3B4, SF3B5, SF3B6, SFPQ, SLU7, SMN1, SMNDC1, SMU1, SNIP1, SNRNP200, SNRNP25, SNRNP27, SNRNP35, SNRNP40, SNRNP48, SNRNP70, SNRPA, SNRPA1, SNRPB, SNRPB2, SNRPC, SNRPD1, SNRPD2, SNRPD3, SNRPE, SNRPF, SNRPG, SNRPN, SNU13, SNURF, SNW1, SPEN, SREK1, SRPK1, SRPK2, SRPK3, SRRM1, SRRM2, SRRT, SRSF1, SRSF10, SRSF11, SRSF12, SRSF2, SRSF3, SRSF4, SRSF5, SRSF6, SRSF7, SRSF8, SRSF9, SSB, STEEP1, SUGP1, SYF2, SYNCRIP, TAF15, TCERG1, TFIP11, THOC1, THOC2, THOC3, THOC5, THOC6, THOC7, THRAP3, TIA1, TIAL1, TNPO1, TOE1, TOP1MT, TOPORS, TRA2A, TRA2B, TRIM24, TRIR, TTC14, TXNL4A, U2AF1, U2AF1L4, U2AF2, U2SURP, UBL5, USP39, VIRMA, WBP11, WBP4, WDR77, WDR83, WTAP, XAB2, YBX1, YBX3, YJU2, YJU2B, ZBTB35, ZC3H11A, ZC3H13, ZC3H18, ZC3H4, ZC3HAV1, ZCCHC10, ZCCHC8, ZCRB1, ZFR, ZMAT2, ZMAT5, ZMYM3, ZNF207, ZNF326, ZNF346, ZNF830, ZRSR2
Column: Table_2.xls-S2-Table_S2_The_list_of_splicing_factor_SF_genes
Caption: Click here for additional data file

Paper: PMC8728792
